Gene lists read by software from the paper's tables and supplementary files (Rummagene). Names were converted to human gene symbols, whatever the organism studied; row order is not kept.

Genes (179): SPAG11A, OR2T5, PHF21A, CCDC7, EEPD1, LPP, TFDP1, PTPRQ, DEFB130A, GPHRB, RB1, RUMY2, HYDIN, SLC35E2B, AGRN, PKD1, TSPO, NXN, FHIT, GOLGA8A, SLC6A15, SNX31, KLHL5, DEFB124, ZNF768, TIMM23B, PPIP5K1, RBFOX3, ZNF84, KIAA1671, SLC4A10, ATP8A2, MEI1, CYP4F12, GRM3, GJB6, CASTOR2, EBF4, MYH10, PRDM15, DNAH9, KIR2DS4, NBPF4, ATAD3A, EXOC6B, POU6F2, PLXDC2, PRKCZ, FGFR3, NUTM2F, SLC30A9, NEMF, COP1, MYT1, MAGI1, EIF3C, ACOT7, PTPRN2, DOK5, PTPN12, TPSAB1, SEMA3E, XKR3, PTPRA, GALNT9, DPYSL4, WASHC2A, VEGFC, ASAH2B, OSBPL2, CLCNKB, CNTNAP3, BCO1, CD177, ZNF787, MYBL2, KANK1, EYA2, ZDHHC21, GRAMD4, CNTN5, ZNG1A, PIK3CB, PLPPR3, SMYD3, TIMP2, GPR139, SRGAP2B, NELL1, PRAMEF5, COL11A1, SLX9, PRTG, ANXA8, GPATCH2, CYP4X1, COL21A1, SVOPL, ECE2, VPS53, SLC9C1, CHRFAM7A, ACTN2, NBPF6, DYM, MAD1L1, ZBTB46, ACKR1, MALL, PLEKHA7, IPCEF1, RSPH10B, BLOC1S2, LRRC4B, GSTM2, XKR6, H4C14, MIMS1, ANXA8L1, RAB5IF, TTC39C, AMY1B, POLR2J2, SHC1, HSPA1A, PDPK1, UBAP1, SIRPB1, ENG, SPATA31A3, TKFC, CDK11A, ANKRD62, ZNF140, GFRA2, TMPRSS15, LRP5, GCSH, PTPN21, SLC12A7, POTEI, KIF15, CSTPP1, PRAMEF8, PRR20C, LYN, FRG2C, GRAP, MRC1, ZNF26, CWH43, COL6A1, LINGO2, SRMS, NBPF10, TOP3B, CLEC18A, GOLGA6A, NKAIN4, THSD4, RHCE, SETD1A, SYNE1, ACHE, KDM5B, NBPF15, POTEH, ZNF605, DEFB104B, SSBP2, MRGPRX1, CLRN1, SLC39A4, SPRN, PTK6, CPNE8, ITGAM, SH3GL2, NOMO2
Column: 1471-2105-12-105-S2.XLS-AFR_EAS-Unnamed_4
Caption: values when considering a four-way inter-continental comparison (Africa, Europe, Asia, and America). Additional file **2**  Additional file 2Table S1 - Top FST values. List of SNVs showing the top FST values (above 0.9) for the four main continental group and their pairwise combinations (AFR = Africa; EAS = East Asia; EUR = Europe, and AME = America). Genes and rs-numbers are provided when available  Click here for file

Paper: PMC3107182
